Source: Rummagene, which extracts columns of genes from supplementary tables. Genes are given as human symbols even where the study used another organism, and not in the table's order.

Genes (14): BACH2, BCL2L11, C1QTNF6, CD80, CTLA4, FOXP1, GZMB, LPP, MYC, PPP4R3B, PTPRC, RNASET2, RSBN1, TICAM1
Column: 41467_2021_23661_MOESM6_ESM.xlsx-VIT_genes-gene_within
Caption: examined the transcription start sites (TSS) of genes within and near the credible sets (±**5**)  Supplementary Data 5

Genes (31): AGO2, AHI1, BHLHE40, C12orf42, C1QTNF6, CAMSAP2, CAPZB, CBLB, CD2, CHRNA9, CTLA4, EDARADD, ELMO1, IL2RA, IL7R, JAK1, LPP, NEK6, NKX2-3, PIK3R5, PLGRKT, PPP4R3B, RASGRP1, RNASET2, RSBN1, RTKN2, SH2D2A, TCF7, TNFRSF11B, TYK2, VEGFC
Column: 41467_2021_23661_MOESM5_ESM.xlsx-hypoT_genes-gene_within
Caption: credible sets (±500 kb from the ends) to which these variants belonged (Supplementary Data **4**)  Supplementary Data 4

Paper: PMC8184890
